Paper: PMC12335956 (part 2 of 2)
Gene lists read by software from the paper's tables and supplementary files (Rummagene). Names were converted to human gene symbols, whatever the organism studied; row order is not kept.

Column: BNEO_NEO-2024-000529-mmc1.xlsx-4_chr7essentials_published-MOLM13_Tzelpsis
Genes (44): CPSF4, MCM7, BUD31, YKT6, GTF2IRD2B, LSM5, TRRAP, PSMC2, INTS1, RPA3, AKR1B15, COPS6, BAZ1B, HUS1, PSMA2, MIOS, NRF1, DLD, NAMPT, VPS41, TNPO3, SBDS, CRCP, CBLL1, POLD2, GET4, MEPCE, ATP6V1F, NCAPG2, RBM48, BUD23, CCT6A, CYCS, ACTB, OGDH, RABGEF1, DDX56, TAF6, PSMG3, NUDCD3, MDH2, XRCC2, RFC2, CDK6

Column: BNEO_NEO-2024-000529-mmc1.xlsx-4_chr7essentials_published-MV411_Tzelpsis
Genes (37): TAF6, YKT6, POP7, MDH2, BUD31, MRPS24, GTF2IRD2B, MIOS, RPA3, XRCC2, DLD, LSM5, RHEB, TNPO3, SBDS, ING3, CPSF4, HOXA10, TFEC, NUDCD3, ACTR3C, COPS6, CRCP, DDX56, TRRAP, RFC2, UBE2H, AKR1B15, NCAPG2, CNOT4, RBM28, CDK6, PSMG3, PSMC2, RINT1, NAMPT, MCM7

Column: BNEO_NEO-2024-000529-mmc1.xlsx-4_chr7essentials_published-OCIAML2_Tzelpsis
Genes (68): SGCE, TRIM73, POLD2, NCAPG2, POM121C, MRPS33, FASTKD4, NDUFA5, MRM2, DLD, BUD31, CRCP, MRPS24, SRRT, RCC1L, POT1, MIOS, TAF6, TNPO3, GET4, RFC2, NCF1, CDK6, CHCHD3, OGDH, INTS1, MRPL32, COPS6, PMPCB, ZNHIT1, RINT1, DDX56, TRRAP, MRPS17, XRCC2, HUS1, ZC3HAV1, ZNF479, MEPCE, HOXA11, CPSF4, POP7, BUD23, DNAJB6, MCM7, NUDCD3, CNOT4, SSBP1, NDUFB2, LSM5, TCAF1, YKT6, RPA3, BAZ1B, NAMPT, RBM48, PSMC2, PSMG3, GTF2IRD2B, COXFA4, RHEB, MYO1G, EIF3B, FIS1, FOXK1, PSMA2, SBDS, RSPH10B2

Column: BNEO_NEO-2024-000529-mmc1.xlsx-4_chr7essentials_published-OCIAML3_Tzelpsis
Genes (59): DLD, LAMTOR4, GET4, FOXK1, OGDH, CYCS, ING3, NUDCD3, MRPL32, TRRAP, GNB2, HOXA10, ZNHIT1, MDH2, FASTKD4, NDUFB2, MCM7, SBDS, UNCX, RINT1, POM121C, PSMC2, MIOS, NCAPG2, POLD2, PSMG3, MEPCE, CRCP, MKLN1, PEX1, TAF6, CPSF4, POP7, PIK3CG, ACTB, TSC22D4, RPA3, CDK6, RHEB, NOM1, FIS1, BAZ1B, MRM2, RCC1L, COPS6, XRCC2, MNX1, DDX56, RFC2, ACTR3C, EIF3B, BUD31, HOXA11, YKT6, HOXA13, BUD23, CCM2, COXFA4, GTF2IRD2B

Column: BNEO_NEO-2024-000529-mmc1.xlsx-4_chr7essentials_published-HL60_Tzelpsis
Genes (46): CRCP, INTS1, ORC5, CCT6A, POM121C, NCAPG2, HUS1, ING3, DDX56, MCM7, PSMG3, POT1, PSMC2, NAMPT, RBM48, TAF6, RPA3, PSMA2, CYCS, ZNHIT1, TRRAP, HNRNPA2B1, BUD31, RHEB, NOM1, POLD2, CDK6, GET4, MEPCE, BUD23, FIS1, NFE2L3, ACTB, ANKIB1, PEX1, EIF3B, POP7, DLD, CPSF4, ABCF2, SRRT, ARHGEF35, COPS6, SBDS, NT5C3A, RINT1

Column: BNEO_NEO-2024-000529-mmc1.xlsx-4_chr7essentials_published-EOL1_Wang
Genes (86): CHLSN, COPS6, RHEB, MCM7, KPNA7, NUP205, SBDS, SPDYE5, CHCHD2, TNPO3, SRRT, GET4, NUDCD3, POLR2J3, PPP1R35, POP7, HUS1, DLD, CTAGE4, MEPCE, POLD2, DDX56, ABCF2, SP8, GATAD1, CYCS, RBM28, POLM, CTAGE8, CTAGE15, ABHD11, NAMPT, PRKRIP1, TRIM73, PPIA, POLR2J, OGDH, INTS1, ARHGEF35, CDK6, CCT6A, RPA3, PSMA2, FAM185A, TRRAP, SPDYE2, BUD31, MDH2, CRCP, PTCD1, FASTKD4, MRM2, PSMC2, CUL1, ZKSCAN1, POLR2J2, RINT1, NCAPG2, BUD23, SEM1, PMPCB, PSMG3, ANLN, RSBN1L, RFC2, ATP6V1F, HNRNPA2B1, MRPS24, HOXA9, DNAAF5, ZNF316, SPDYE6, CPSF4, CDK13, IKZF1, TAF6, MALSU1, NOM1, RCC1L, WIPI2, EIF3B, UPK3B, LSM5, NDUFB2, TRIM74, SPDYE2B

Column: BNEO_NEO-2024-000529-mmc1.xlsx-4_chr7essentials_published-HEL1_Wang
Genes (92): CDK13, BUD31, CPSF4, DDX56, ORC5, PSMC2, TRRAP, ATXN7L1, MIOS, SPDYE5, CALD1, PPP1R35, PTCD1, INTS1, MRPS24, POLR2J, PEX1, MRPS33, DNAJC2, NRF1, HUS1, RPA3, NUDCD3, NAMPT, CUL1, RBM28, PPIA, TNPO3, CHCHD3, ATG9B, NOM1, EXOC4, GTPBP10, ABCB1, YKT6, RBM33, SP8, SPDYE6, SEM1, HNRNPA2B1, SRRT, CCT6A, ERVW-1, TMEM209, ZYX, NYAP1, TMEM130, CEP41, CTAGE4, GRID2IP, PSMG3, POLR2J3, PMPCB, MALSU1, PRKRIP1, MRPL32, RCC1L, LUC7L2, ARL4A, POT1, CBLL1, MCM7, OGDH, XRCC2, MEPCE, NCAPG2, PILRA, STAG3, EIF3B, TAF6, ATP6V1F, ACTB, SSBP1, CTAGE8, PSMA2, RINT1, BUD23, COPS6, RFC2, POLR2J2, DLD, NUP205, POP7, CRCP, ANLN, DGKI, ABHD11, CYCS, LSM5, POLD2, DPY19L1, SBDS

Column: BNEO_NEO-2024-000529-mmc1.xlsx-4_chr7essentials_published-MOLM13_Wang
Genes (125): PPP1R35, DENND2A, GRID2IP, PAXIP1, HOXA9, RBM33, RHEB, CRCP, INTS1, CHCHD2, SBDS, COPS6, GET4, HUS1, PILRB, KRABD3, RPA3, SPDYE2, NCAPG2, YWHAG, POLD2, CBLL1, STAG3, RFC2, NUDCD3, TRPV5, MRPS24, PPIA, MAD1L1, PSMG3, DNAAF5, RBM28, CTAGE4, HOXA11, KLF14, BUD31, SPDYE2B, UPK3BL1, POLR2J2, TRIM24, SSBP1, CDK13, ZNF735, FOXK1, MIOS, ZNHIT1, RBM48, COG5, DBNL, NUP205, PSMA2, EIF3B, CCDC71L, CCT6A, PMPCB, POLR2J3, DDX56, ANLN, PRKRIP1, TMEM130, DLD, XRCC2, SPDYE5, NAMPT, NYAP1, HIP1, BAZ1B, TRRAP, MYO1G, SEC61G, RASA4B, MICALL2, RSBN1L, PUS7, ATP6V1F, CRHR2, PTCD1, PSMC2, ARHGEF35, CTAGE8, EZH2, CDK6, POLR2J, LRWD1, MEPCE, TNPO3, LSM5, ABCF2, SLC13A4, RCC1L, BUD23, TRIM73, SPDYE6, CHCHD3, OGDH, DGKI, ZNF316, DNAJC2, EIF2AK1, NRF1, POT1, CYCS, IKZF1, ACTB, RABGEF1, ATXN7L1, PILRA, ABHD11, CPSF4, RINT1, TRIM74, LMOD2, EXOC4, HIPK2, TAF6, SRRT, CUL1, GPR146, YKT6, HNRNPA2B1, MCM7, NOM1, POP7, RADIL, NACAD

Column: BNEO_NEO-2024-000529-mmc1.xlsx-4_chr7essentials_published-MONOMAC1_Wang
Genes (73): ZNF316, RABGEF1, OGDH, HOXA7, POLR2J, UBE2H, CRCP, POLD2, RPA3, MEPCE, CNOT4, YKT6, ACTB, RCC1L, POLR2J2, ATP6V1F, PAXIP1, SPDYE5, TAF6, FASTKD4, SSBP1, RFC2, NUDCD3, PRKRIP1, COPS6, MRPL32, NOM1, BUD31, PSMG3, CBLL1, PSMC2, EZH2, PPP1R35, RHEB, BUD23, NAMPT, PSMA2, TRRAP, PDAP1, CCT6A, MIOS, LAMTOR4, POT1, RINT1, MRPS24, IKZF1, PMPCB, SMURF1, RBM33, POP7, RBM28, MALSU1, TNPO3, SBDS, MCM7, DDX56, HNRNPA2B1, CUL1, DLD, EIF3B, CDK13, SRRT, NUP205, ABHD11, PTCD1, NRF1, CYCS, INTS1, HUS1, NCAPG2, POLR2J3, PVRIG, SEM1

Column: BNEO_NEO-2024-000529-mmc1.xlsx-4_chr7essentials_published-MV411_Wang
Genes (102): BUD31, LSM5, TRIM73, XRCC2, FASTKD4, PMPCB, TRIM74, MRPS33, RFC2, EIF3B, MIOS, TAF6, TRIM24, HOXA7, NDUFB2, PSMG3, NACAD, DLD, NYAP1, MRPS24, SBDS, INTS1, POP7, DNAJC2, POLM, TRRAP, CCT6A, CYCS, CDK6, POLD2, GRID2IP, BUD23, MDH2, NUDCD3, EZH2, PPP1R35, MAD1L1, HNRNPA2B1, UPK3B, PSMC2, TMEM130, ATG9B, POLR2J2, CPSF4, RHEB, POT1, PTCD1, DGKI, CHCHD2, HOXA10, CTAGE4, NRF1, PAXIP1, DDX56, ATXN7L1, NUP205, SPDYE6, MALSU1, CNOT4, POLR2J, RPA3, MEPCE, TNPO3, POLR2J3, RSBN1L, HOXA9, NCAPG2, CHCHD3, ACTB, LAMTOR4, CDK13, STAG3, TFR2, NAMPT, GATAD1, RINT1, SPDYE5, RCC1L, PSMA2, BAZ1B, DNAAF5, SSC4D, AEBP1, SRRT, OGDH, ATP6V1F, SEM1, COPS6, MCM7, ABHD11, CTAGE8, RBM28, CUL1, IKZF1, PILRB, MRPL32, TRIP6, NOM1, HUS1, ARHGEF35, MRM2, CRCP

Column: BNEO_NEO-2024-000529-mmc1.xlsx-4_chr7essentials_published-NB4_rep1_Wang
Genes (67): CCZ1B, TAF6, UNCX, PMPCB, RBM28, CTAGE4, RCC1L, TRIM24, TRRAP, NAMPT, POLR2J2, CTAGE8, PSMG3, RINT1, IKZF1, IQCE, MCM7, PILRA, DLD, HNRNPA2B1, LUC7L2, CCT6A, BUD31, SSBP1, SP8, ACTB, ATP6V1F, POP7, SRRT, ZNF316, PSMC2, POLD2, CYCS, INTS1, NOM1, PPP1R35, CCZ1, NUDCD3, TNPO3, MEPCE, OGDH, RSPH10B, PDAP1, EIF3B, SPDYE5, HUS1, RFC2, CREB5, POLM, COPS6, CDK13, MRPS24, RSPH10B2, HOXA11, BRAT1, TMEM130, BUD23, DDX56, PRKRIP1, RADIL, POLR2J, WIPF3, NRF1, POLR2J3, DNAAF5, ABHD11, MAD1L1

Column: BNEO_NEO-2024-000529-mmc1.xlsx-4_chr7essentials_published-NB4_rep2_Wang
Genes (91): DLD, ABHD11, FAM133B, RBM28, TRIM24, DENND2A, CUL1, MRPS24, IQCE, POLM, INTS1, PSMA2, PMPCB, RCC1L, BUD23, DBNL, PDAP1, FIS1, EIF3B, TRRAP, RSPH10B2, RINT1, PRKRIP1, ZNF316, CHLSN, SRRT, SPDYE2, TRIM73, NYAP1, CCM2, ATP6V1F, POLD2, SPDYE6, ING3, POLR2J3, INHBA, CTAGE4, RSBN1L, CCZ1B, CCT6A, POT1, RBM33, POLR2J, FAM185A, GPC2, CYCS, PPP1R35, NUDCD3, AOC1, HUS1, LUC7L2, RFC2, PSMG3, IKZF1, DDX56, NRF1, GET4, TAF6, MCM7, NAMPT, BRAF, BUD31, CPSF4, POP7, SPDYE5, TNPO3, CTAGE8, ANLN, SMARCD3, SPDYE2B, CDK13, CTAGE6, RSPH10B, PSMC2, CTAGE15, MEPCE, ZNF394, CCZ1, SSBP1, YKT6, PPIA, OGDH, RADIL, TSC22D4, COPS6, MICALL2, POLR2J2, ATXN7L1, HNRNPA2B1, RPA3, NOM1

Column: BNEO_NEO-2024-000529-mmc1.xlsx-4_chr7essentials_published-OCIAML2_Wang
Genes (87): ATP6V1F, BUD31, GET4, SRRT, HOXA9, OGDH, NOM1, MIOS, MRPS24, CCDC71L, SSBP1, RPA3, RBM48, NACAD, HUS1, MICALL2, SBDS, WIPF3, PPIA, INTS1, SPDYE6, MAD1L1, PTCD1, TRIM74, SPDYE5, CTAGE4, PSMG3, TRIM73, ZNF316, MCM7, NUDCD3, RFC2, FIS1, TRRAP, ATXN7L1, NAMPT, PMPCB, LRWD1, BAZ1B, CRCP, TRIM24, CDK6, RINT1, POLR2J2, POT1, DDX56, COPS6, CTAGE8, CDK13, IKZF1, BUD23, ARHGEF35, DENND2A, ABHD11, PSMA2, CHCHD3, RHEB, XRCC2, CUL1, CYCS, RBM28, MALSU1, MEPCE, DLD, POLR2J3, UPK3BL1, CCT6A, NCAPG2, ANLN, NRF1, TAF6, PSMC2, HIP1, POLR2J, TNPO3, POP7, LSM5, EXOC4, HNRNPA2B1, POLD2, CPSF4, PRKRIP1, RCC1L, MRPL32, NUP205, EIF3B, NYAP1

Column: BNEO_NEO-2024-000529-mmc1.xlsx-4_chr7essentials_published-OCIAML3_Wang
Genes (92): IQCE, MEPCE, CCDC71L, TNPO3, DLX6, RPA3, NOM1, CCT6A, MRPS24, CHCHD3, RFC2, MALSU1, SBDS, CYCS, POP7, BUD23, MIOS, RINT1, CDK6, NCAPG2, CRCP, ZNF316, PDAP1, CNOT4, XRCC2, UPK3BL1, PMPCB, PPIA, HOXA13, SPDYE2, MRM2, POLR2J, MCM7, POLR2J3, ATG9B, NUP205, PTCD1, POLR2J2, KMT2C, CUL1, UNCX, PSMA2, HNRNPA2B1, POT1, CBX3, ABHD11, SPDYE2B, COPS6, TRRAP, GNB2, NUDCD3, DDX56, CCM2, AHR, MRPL32, NRF1, CPSF4, DLD, IKZF1, MDH2, TRIM24, RHEB, RCC1L, ATP6V1F, PSMC2, ADAP1, PPP1R35, COX19, POLD2, SPDYE6, RAC1, DBNL, EIF3B, C7orf25, UBE2H, PSMG3, HUS1, PIK3CG, TAF6, CTAGE4, TRIM74, INTS1, SPDYE5, BUD31, CDK13, OGDH, UBE3C, MAD1L1, WIPF3, NAMPT, SRRT, TRIM73

Column: BNEO_NEO-2024-000529-mmc1.xlsx-4_chr7essentials_published-OCIAML5_Wang
Genes (112): EIF3B, TECPR1, MIOS, POP7, PPIA, NUP205, RBM33, HNRNPA2B1, RPA3, CCZ1B, YKT6, NAMPT, DBF4, IKZF1, TRIM74, GET4, TNPO3, PSMA2, FIS1, AHR, STAG3, BUD23, XRCC2, SPDYE2, SBDS, POLD2, CTAGE15, INTS1, EZH2, PVRIG, MICALL2, ABHD11, USP42, SSC4D, LRWD1, NACAD, NRF1, BUD31, CHLSN, CCZ1, LUC7L2, SPDYE5, MEPCE, MRM2, FIGNL1, PRKRIP1, HUS1, FAM185A, ATXN7L1, GPR146, ACTB, UPK3BL1, POT1, NUDCD3, ANLN, CCT6A, ZNF316, TRIM73, TAF6, RBM28, RINT1, CTAGE4, PTCD1, CUL1, PSMC2, MCM7, CPSF4, POLR2J2, DNAAF5, MRPS24, SPDYE6, SPDYE2B, CDK13, RFC2, CDK6, POLR2J3, PAXIP1, RCC1L, COPS6, TRRAP, PPP1R35, SEC61G, RHEB, PDAP1, TMEM130, GIGYF1, DGKI, PILRA, POLR2J, OGDH, PMPCB, NYAP1, KRABD3, FAM133B, NOM1, CTAGE8, CALD1, ARHGEF35, SEM1, DLD, POLM, CYCS, POU6F2, DDX56, KMT2C, PSMG3, ATG9B, MAD1L1, ATP6V1F, SRRT, GPC2, NCAPG2

Column: BNEO_NEO-2024-000529-mmc1.xlsx-4_chr7essentials_published-P31FUJ_Wang
Genes (99): BUD23, TMEM209, ANLN, CALD1, ACTL6B, DENND2A, TRIM74, TMEM130, LRWD1, TAF6, CTAGE8, BAZ1B, PSMA2, POT1, GET4, MRPS33, PMPCB, PPIA, INTS1, PSMC2, MAD1L1, MEPCE, NAMPT, CHCHD3, YKT6, PRKRIP1, CRCP, TRRAP, TNPO3, PIK3CG, POLR2J, MCM7, ACTB, GNB2, NOM1, NRF1, GPC2, CCT6A, CPSF4, CTAGE15, ARHGEF35, COPS6, DNAJC2, NUP205, LSM5, SPDYE5, MRPS24, CTAGE6, MIOS, RPA3, XRCC2, RINT1, PSMG3, ATG9B, ATXN7L1, MRPL32, PDAP1, POLD2, CUX1, POLR2J3, DBF4, ATP6V1F, DLD, ZNF316, STAG3, TRIM73, PCLO, RBM28, NUDCD3, PTCD1, ERVW-1, OGDH, YWHAG, EXOC4, CYCS, RFC2, CUL1, POLR2J2, DDX56, SBDS, EIF3B, SSBP1, POP7, RCC1L, CCDC71L, HUS1, NYAP1, CDK6, PUS7, NCAPG2, SPDYE6, RHEB, SRRT, PILRA, ADAM22, HNRNPA2B1, BUD31, MALSU1, TFR2

Column: BNEO_NEO-2024-000529-mmc1.xlsx-4_chr7essentials_published-PL21_Wang
Genes (85): PRKRIP1, MAD1L1, RFC2, POLR2J, GTF2IRD2, POT1, CDK6, ACTB, RINT1, NCAPG2, CYCS, NRF1, PPP1R35, CALD1, CRCP, CDCA7L, POLD2, SPDYE6, RABGEF1, CASTOR2, CLDN15, NAMPT, SMARCD3, MEPCE, CUL1, ARHGEF5, TRRAP, ATG9B, BAZ1B, GET4, ABHD11, EIF3B, BUD23, RADIL, PMPCB, EPHB4, COPS6, MCM7, XRCC2, THAP5, NUP205, PSMG3, CCT6A, PEX1, SRRT, ATP6V1F, PILRA, CTAGE8, LSM5, GTF2IRD1, TNRC18, NOM1, HUS1, PSMA2, BUD31, TNPO3, HNRNPA2B1, OGDH, CTAGE4, NAT16, NUDCD3, RPA3, TAF6, PRRT4, ABCF2, FASTKD4, POLR2J3, ZKSCAN1, PSMC2, IKZF1, DENND2A, ADAP1, MRPS24, MBLAC1, PPIA, RCC1L, POLR2J2, EIF2AK1, CDK13, FOXK1, PTCD1, POLM, DDX56, SPDYE5, POP7

Column: BNEO_NEO-2024-000529-mmc1.xlsx-4_chr7essentials_published-SKM1_Wang
Genes (80): HNRNPA2B1, TRIM73, CTAGE15, CALD1, POP7, PMPCB, POLD2, RPA3, TRIM74, ING3, CREB5, ARHGEF35, TAF6, ELMO1, MCM7, NRF1, POLR2J2, HIP1, MEPCE, CYCS, CDK13, SP8, LSM5, BUD31, XRCC2, RABGEF1, POT1, POLR2J3, INTS1, NUP205, PSMA2, OGDH, GRID2IP, DDX56, CDK6, ABHD11, TNPO3, PDAP1, BRAF, EIF3B, SPDYE6, CHCHD3, CTAGE8, HUS1, ATP6V1F, SRRT, NUDCD3, NAMPT, NCAPG2, PSMC2, EZH2, TRRAP, PPP1R35, DLD, POLR2J, RFC2, CTAGE4, MAD1L1, ATXN7L1, ATG9B, NOM1, ZNF316, BUD23, CRCP, SPDYE5, GET4, CUL1, PRKRIP1, CCT6A, RBM28, TNRC18, RINT1, WIPI2, PSMG3, PPIA, GNB2, MRPS24, COPS6, LRWD1, YKT6

Column: BNEO_NEO-2024-000529-mmc1.xlsx-4_chr7essentials_published-TF1_Wang
Genes (120): RPA3, POP7, NYAP1, MALSU1, NUDCD3, XRCC2, HUS1, CCT6A, LAMTOR4, NRF1, CDCA7L, AHCYL2, POLR2J2, RFC2, KCND2, MRM2, BRAF, ABHD11, TMEM130, CTAGE6, LRWD1, RHEB, RINT1, SP8, LSM5, SPDYE5, PEX1, EXOC4, NAMPT, PMPCB, TNRC18, PSMA2, CNOT4, DENND2A, KCP, PRKRIP1, STAG3, CTAGE15, TNPO3, AKR1B1, TRIM4, PPIA, TAF6, PILRA, POLD2, MICALL2, CCDC71L, BUD23, CYCS, COPS6, NCAPG2, MEPCE, PSMG3, POLR2J3, MAD1L1, FIS1, KRABD3, POLR2J, NOM1, RCC1L, DPP6, HIP1, TRRAP, PPP1R35, TMEM209, SEM1, CRCP, CUL1, DDX56, MCM7, CTAGE4, CDK13, INSIG1, YKT6, CALD1, LUC7L2, BUD31, INTS1, EEPD1, SBDS, COL26A1, ATP6V1F, RBM28, MRPL32, NUP205, STRA8, NDUFB2, ZYX, CBLL1, PSMC2, OGDH, DBF4, WASL, FLNC, FAM220A, CLDN12, POT1, NACAD, DNAJC2, PDAP1, CTAGE8, HIPK2, RBM33, ARHGEF35, LMOD2, PTCD1, DLD, ZC3HC1, EIF3B, TFR2, SRRT, MRPS24, CCDC136, PAXIP1, CHCHD3, ING3, EZH2, ACTB, RBM48, ANLN

Column: BNEO_NEO-2024-000529-mmc1.xlsx-4_chr7essentials_published-THP1_Wang
Genes (114): SSBP1, TMEM130, RABGEF1, ZNF783, SPDYE6, NRF1, TNPO3, CHCHD3, TRIM74, POLR2J3, DDX56, NUDCD3, PTCD1, KMT2C, CBX3, CUL1, HNRNPA2B1, CPSF4, PRKRIP1, NDUFB2, TAF6, SEC61G, CYCS, DNAJC2, BUD31, TMEM209, IKZF1, PSMA2, CTAGE8, HUS1, RFC2, TRIM73, POP7, NCAPG2, ARHGEF35, CDK6, INTS1, ZKSCAN1, EIF3B, GET4, PPIA, ATG9B, RBM33, POLR2J2, CDK13, GTPBP10, LSM5, MEPCE, DGKI, PILRA, CRCP, ING3, ATP6V1F, ABHD11, BUD23, ADAP1, FASTKD4, TRIM24, RCC1L, NYAP1, STAG3, ZNHIT1, PIK3CG, ACTB, AHR, PMPCB, MRM2, MRPS24, RPA3, KPNA7, ATXN7L1, NOM1, COX19, OGDH, EZH2, POLD2, MCM7, PPP1R35, CCT6A, HIP1, COG5, FOXK1, ORC5, PSMG3, TRRAP, SBDS, DNAAF5, SEM1, RHEB, RINT1, PAXIP1, MRPL32, CBLL1, LRWD1, RBM48, NUP205, NAMPT, COPS6, POLR2J, RBM28, PSMC2, IQCE, MAD1L1, SRRT, POT1, MRPS33, CTAGE4, GNB2, YKT6, MIOS, DLD, SPDYE5, FIS1, CAV2

Column: BNEO_NEO-2024-000529-mmc1.xlsx-4_chr7essentials_published-OCIAML2_Behan
Genes (64): LSM5, POT1, BUD31, INTS1, NUP205, BAZ1B, OGDH, HNRNPA2B1, POP7, MRPS33, ERVW-1, TRIM73, COPS6, ORC5, PPIA, PSMA2, YKT6, HUS1, NUDCD3, CHCHD3, POM121C, MCM7, SBDS, TAF6, NAMPT, NOM1, MIOS, TRRAP, NRF1, RHEB, SRRT, COXFA4, RASA4, PSMC2, XRCC2, EIF3B, DLD, ZNHIT1, NCAPG2, RASA4B, SEC61G, POLD2, ATP6V1F, FIS1, PSMG3, RPA3, ARHGEF35, RINT1, DDX56, DBF4, CYCS, NDUFB2, PMPCB, MEPCE, CDK6, GET4, THAP5, CCT6A, AHR, CRCP, NDUFA5, SSBP1, TNPO3, RFC2

Column: BNEO_NEO-2024-000529-mmc1.xlsx-4_chr7essentials_published-OCIAML3_Behan
Genes (56): SPDYE1, ATP6V1F, COXFA4, CDK6, RASA4, DLD, THAP5, BAZ1B, RFC2, GNB2, POLD2, HUS1, CCT6A, DDX56, MRPS17, NCAPG2, PSMG3, XRCC2, EIF3B, DBF4, RPA3, HNRNPA2B1, CYCS, POP7, CRCP, RINT1, ACTB, POT1, NOM1, INTS1, TNPO3, PMPCB, RHEB, PSMC2, TRRAP, LSM5, MDH2, ZNHIT1, OGDH, ABCB1, SEC61G, ING3, EZH2, NRF1, GET4, CHCHD3, SRRT, MEPCE, MRPS24, PSMA2, NUDCD3, SBDS, NAMPT, ERVW-1, ORC5, BUD31

Column: BNEO_NEO-2024-000529-mmc3.xlsx-Sheet1-dep
Genes (126): EXOC4, COX19, AKR1B15, MALSU1, DNAJB6, FASTKD4, FAM185A, CBX3, COXFA4, NCF1, TRRAP, ATP6V1F, HOXA13, CCM2, VPS41, BAZ1B, UBE2H, NT5C3A, THAP5, NDUFB2, RHEB, NFE2L3, GATAD1, BRAF, RBM28, INTS1, ORC5, RINT1, POP7, CNOT4, SRRT, POLD2, POM121C, RFC2, PEX1, PSMA2, POT1, CCT6A, MRM2, MIOS, NOM1, SEM1, DBF4, RAC1, LSM5, DDX56, SBDS, SEC61G, CBLL1, MAD1L1, ARHGEF5, CHCHD3, PMPCB, PAXIP1, IKZF1, EZH2, FOXK1, CHCHD2, AHR, MRPS24, HIP1, HNRNPA2B1, RABGEF1, HOXA11, HOXA10, FIS1, MBLAC1, PSMC2, PSMG3, CUL1, BRAT1, TRIM24, LAMTOR4, EIF3B, CDK6, OGDH, HUS1, NAMPT, MEPCE, ABHD11, GNB2, MRPL32, LUC7L2, SPDYE1, CYCS, COPS6, NRF1, TAF6, NUDCD3, FAM133B, RBM48, GTPBP10, NDUFA5, PTCD1, TNPO3, MCM7, NCAPG2, ING3, DNAJC2, CDK13, PDAP1, TCAF1, RCC1L, PUS7, CPSF4, MRPS33, ACTB, SSBP1, GET4, RPA3, DLD, NUP205, MRPS17, PIK3CG, BUD31, ANLN, BUD23, CRCP, MDH2, RBM33, PRKRIP1, PPP1R35, DNAAF5, CHLSN, NAT16, LRWD1

Column: BNEO_NEO-2024-000529-mmc4.xlsx-supplementary_tableS3-Symbol
Genes (30): CUL1, EXOC4, DNAJC2, CBLL1, NDUFA5, RBM28, MRPS33, SEM1, FIS1, NAMPT, MALSU1, LAMTOR4, NOM1, PMPCB, EIF3B, PPP1R35, OGDH, MIOS, HUS1, POP7, NUDCD3, GATAD1, ORC5, ING3, BRAT1, BUD23, VPS41, PSMC2, NUP205, MRPS24
